Paper: PMC3766210
Gene lists read by software from the paper's tables and supplementary files (Rummagene). Names were converted to human gene symbols, whatever the organism studied; row order is not kept.

Column: 1755-8794-6-27.nxml--Host_gene
Caption: includes 15 sno/scaRNAs resulting from the supervised analyses carried out in our study (Table **3**)  Correlation of expression levels of sno/scaRNAs resulting from multiclass or supervised analyses and corresponding host-genesRABGGTBRPS8SNHG12GAS5PTCD3COBLL1RPSAKPNA4SNHG8SNHG5TCP1RPS20ASTN2RPS3KIAA1731NCAPD2C12orf41ATP5BRAB1BTPT1CHD8SNRPNLOC100507303ORGUL028719IbRPL18AEEF2RPL13ALOC388796DKC1
Genes (22): COBLL1, TPT1, PTCD3, RPS8, CEP295, TCP1, DKC1, KANSL2, CHD8, RPSA, RABGGTB, RPL18A, RPS3, ATP5F1B, RPS20, ASTN2, KPNA4, RAB1B, RPL13A, EEF2, SNRPN, NCAPD2
